Gene lists read by software from the paper's tables and supplementary files (Rummagene). Names were converted to human gene symbols, whatever the organism studied; row order is not kept.

Genes (7): TAP2, HLA-B, PSMB9, ERAP1, PDIA3, PSMB8, TAP1
Column: pone.0044952.s003.doc-0-Target_gene

Genes (9): PDIA3, PSMB8, TAP1, HLA-B, HLA-C, PSMB9, TAP2, ERAP1, HLA-A
Column: pone.0044952.s002.doc-0-Gene

Genes (9): PSMB9, PSMB8, ERAP1, TAP1, TAPBP, PDIA3, CALR, CANX, TAP2
Column: pone.0044952.pdf-0-Unnamed_0

Paper: PMC3443204
